Paper: PMC9640964
Source: Rummagene, which extracts columns of genes from supplementary tables. Genes are given as human symbols even where the study used another organism, and not in the table's order.

Column: fphar-13-1021361.nxml--Gene
Caption: (GAPDH). Primers were purchased from Sango Biotech (Shanghai, China). Primer sequences were provided in **Table 1**  The primers were used in qPCRUSP7ANPBNPCollagen ICollagen IIIIL-1βIL-6NOX2NOX4
Genes (6): CYBB, IL6, USP7, NOX4, NPPA, NPPB
